Gene lists read by software from the paper's tables and supplementary files (Rummagene). Names were converted to human gene symbols, whatever the organism studied; row order is not kept.

Genes (4): ID1 ID2 ID3 ID4
Column: ofae748.nxml-Table_2-Unnamed_0; ofae748.nxml-Table_4-Unnamed_0

Paper: PMC11770275
